Paper: PMC10584652
Source: Rummagene, which extracts columns of genes from supplementary tables. Genes are given as human symbols even where the study used another organism, and not in the table's order.

Column: gi-23011.nxml--GENCODE_id
Caption: biological risk genes due to their score of 3 or more out of 6 (**Table 1**)  Functional annotations applied to prioritize the biological risk genes for multiple myelomaRFWD3HMGXB4CDCA7LCCHCR1NCAPH2SRCAPCBX7DTNBPRR14ULK4TRAK1HLA-CPOU5F1TNFRSF13B
Genes (14): RFWD3 CBX7 DTNB CCHCR1 HLA-C NCAPH2 ULK4 TRAK1 SRCAP CDCA7L TNFRSF13B POU5F1 HMGXB4 PRR14

Column: gi-23011-Supplementary-Table-2.xlsx-Sheet1-node1
Caption: process yielded 336 gene pairs from the protein-protein interaction network in the STRING database (**Supplementary Table 2**)  Gene pairs from STRING database
Genes (52): KAT5 SUZ12 NCAPG2 PCGF3 PHC2 CCHCR1 B2M PHC3 TNFRSF13C NCAPH2 MYC RHOT1 VPS72 KLF4 RUVBL2 NCAPD3 TNFSF13 BMI1 SMC2 DPPA4 POU5F1 ACTR6 CAMLG KIR2DL1 PCGF6 CTNNB1 PHC1 TNFRSF17 FOXD3 CFDP1 RING1 RUVBL1 ESRRB TNFRSF13B NANOG RNF2 SOX2 HDAC2 PCGF1 SALL4 CBX7 PSIP1 PCGF2 CDCA7L PKM DMAP1 HLA-C LIN28A TNFSF13B SETDB1 SRCAP KIR2DL3

Column: gi-23011-Supplementary-Table-2.xlsx-Sheet1-node2
Caption: process yielded 336 gene pairs from the protein-protein interaction network in the STRING database (**Supplementary Table 2**)  Gene pairs from STRING database
Genes (53): WDR5 TNFRSF13C MYC HLA-C PCGF3 TRAF2 SOX17 RHOT1 SMC4 CBX7 PHC3 PCGF2 PHC2 ESRRB TNFRSF17 RNF2 SMC2 KIR3DL1 TNFSF13B CTNNB1 NANOG TRAK1 POU5F1 NCAPG2 ZNHIT1 DMAP1 ULK4 PKM PSIP1 LIN28A CFDP1 KIR2DL1 KIR2DL3 PCGF6 SOX2 KLF4 PRR14 RUVBL1 RUVBL2 RING1 PCGF1 KAT5 PHC1 SRCAP SUZ12 TNFSF13 SALL4 VPS72 HDAC2 SETDB1 FOXD3 NCAPH2 TNFRSF13B
